Paper: PMC10966160
Gene lists read by software from the paper's tables and supplementary files (Rummagene). Names were converted to human gene symbols, whatever the organism studied; row order is not kept.

Column: mmc1.docx-1-Targets
Genes (21): RELA, MYC, PRKCA, CXCL10, EGFR, IGFBP3, MAPK1, RXRA, TP53, PPARA, IL10, MMP3, AKT1, TNF, IL6, STAT1, EGF, CAV1, CTNNB1, MAPK8, CASP8
